Paper: PMC5025555 (part 17 of 25)
Source: Rummagene, which extracts columns of genes from supplementary tables. Genes are given as human symbols even where the study used another organism, and not in the table's order.

Column: 12864_2016_3077_MOESM2_ESM.xlsx-Sheet_S5-Unnamed_105
Genes (627): ABRA, ABT1, ADAM8, ADNP2, AEBP1, AFF4, AGTR2, AHR, AHRR, AIM2, AKNA, ALK, ALX4, ANKRD42, ANXA3, APBB2, APEX1, ARHGEF2, ARID3A, ARID3B, ARID5A, ARID5B, ARRB1, ARRB2, ASPSCR1, ATF3, ATF7IP, ATF7IP2, BACH1, BACH2, BARHL1, BATF, BATF3, BAZ2A, BBS10, BBX, BCL10, BCL2L1, BCL3, BCL6, BCLAF1, BCOR, BEX1, BHLHE40, BHLHE41, BIRC2, BMAL1, BMP7, BMPR1A, BNC2, BRD3, BRD7, BTG2, CAMK1G, CARD8, CAT, CBX5, CC2D1B, CCND1, CCND3, CD34, CD36, CD40, CDCA4, CDCA7L, CDK1, CDK9, CDKN2A, CDYL, CEBPB, CEBPD, CEP162, CERS2, CERS4, CERS5, CFLAR, CHD4, CITED2, CITED4, CMIP, CMKLR1, CNOT7, CNOT8, COMMD6, COMMD7, CREB3, CREB3L1, CREB3L2, CREB3L4, CREB5, CREBBP, CREBRF, CREBZF, CREM, CRY1, CSF3, CSNK2A1, CSRNP1, CTDP1, CUX1, CYLD, DAB2IP, DAP, DBP, DBX1, DDR2, DDX3X, DEAF1, DHX9, DLX1, DLX2, DLX4, DMRT1, DMRTA1, DMRTB1, DYRK2, E2F1, E2F3, EBF2, EDEM2, EEF1A1, EGR1, EGR3, EHF, ELF1, ELF2, ELF3, ELF4, ELF5, ELK3, ELK4, ELOC, EN1, EN2, ENO1, ENPP2, EP300, EPAS1, EPHA5, ERCC2, ERCC4, ESR1, ESRRA, ESX1, ETS1, ETS2, ETV1, ETV2, ETV3, ETV3L, ETV4, ETV6, EVX1, FBXW7, FLNA, FOS, FOSB, FOSL2, FOXA2, FOXC1, FOXC2, FOXE1, FOXF1, FOXG1, FOXK1, FOXK2, FOXL1, FOXN2, FOXO3, FOXO6, FOXS1, FZD2, FZD4, GABPB1, GABPB2, GATA2, GATA3, GATAD2A, GLI1, GLI2, GLI3, GLI4, GLIS2, GLIS3, GPBP1, GPX3, GREM1, GRHL2, GRHL3, GSK3B, GTF2A1, GTF2H1, GTF2I, GTF2IRD1, GTF2IRD2, GTF3C1, HAND2, HCFC1, HDAC2, HDAC7, HDAC9, HES1, HES4, HEY1, HIC1, HIF1A, HIF3A, HIPK1, HIVEP1, HIVEP2, HIVEP3, HLF, HLX, HMGA2, HMGB1, HMOX1, HNF4A, HNRNPK, HOXA1, HOXA2, HOXA4, HOXA9, HOXB1, HOXB2, HOXB4, HOXC13, HOXC4, HOXC9, HSF1, HTT, ICAM1, ID1, ID2, ID3, IKBKB, IL1B, IL6, INSM1, IRAG1, IRF1, IRF4, IRF7, IRF8, IRF9, IRX3, IRX5, ISX, IVNS1ABP, IWS1, JAK2, JAZF1, JDP2, JUN, JUNB, JUND, KAT2B, KAT5, KAT6A, KAT6B, KAT8, KCTD1, KIRREL1, KLF10, KLF11, KLF12, KLF13, KLF14, KLF15, KLF16, KLF4, KLF5, KLF6, KLF7, KLF9, KRAS, LBX2, LCOR, LDB1, LDB2, LHX9, LIF, LMO2, LMO4, LMX1B, MACROH2A1, MAF, MAFB, MAFF, MAFG, MAFK, MALT1, MAMSTR, MAP3K10, MAPK10, MAPK11, MAPK3, MAPK8, MAVS, MAX, MAZ, MBD1, MECOM, MED14, MED24, MEF2C, MEF2D, MEIS2, MEOX1, MEOX2, MET, MGA, MID1, MITF, MKKS, MKX, MLX, MNT, MORF4L2, MRTFA, MSX2, MTF2, MYBL2, MYC, MYNN, MZF1, NAB1, NCOA6, NDP, NEUROD1, NFATC2, NFE2L3, NFIB, NFIC, NFIL3, NFIX, NFKB1, NFKB2, NFKBIA, NFKBID, NFKBIE, NFKBIZ, NFX1, NFYC, NGF, NKX2-6, NLRP12, NOCT, NOD2, NPAS1, NPAS2, NPM1, NR1D1, NR2C1, NR2F1, NR2F2, NR2F6, NR3C1, NR3C2, NR4A2, NR4A3, NR5A1, NR5A2, NR6A1, NRF1, OPTN, ORAI1, OSR1, OTULIN, PARP1, PAX3, PAX5, PAX6, PAX8, PBX3, PCBD1, PCGF2, PDGFC, PELI1, PER1, PER2, PFDN1, PFDN4, PGR, PHC2, PHF20, PHOX2A, PHTF2, PIM1, PITX1, PITX2, PKD2, PKNOX1, PLPP3, PMF1, POLR1G, POU3F1, POU3F2, POU5F1B, PPARA, PPARD, PPARG, PPARGC1A, PPARGC1B, PPP1R13L, PRCC, PRDM1, PRDM14, PRKCA, PRKCE, PRKCH, PRKCQ, PRKD2, PRMT2, PRNP, PSMA6, PTCH1, PTGIS, PTHLH, PTTG1, PTTG1IP, RAB23, RAD23B, RAF1, RARA, RARG, RB1CC1, RBBP8, RBCK1, RBFOX2, RBPJ, RCOR1, RCOR2, REL, RELB, RELT, RERE, RFX4, RFX8, RGCC, RIPK1, RIPK2, RIPK4, RNF19A, RORA, RPS3, RPS6KA4, RPS6KA5, RREB1, RUNX2, RUNX3, RXRA, SALL1, SALL4, SATB2, SIK1, SIM1, SIRT1, SIRT2, SIX1, SIX2, SIX5, SKOR1, SLC2A4RG, SMAD2, SMAD3, SMAD6, SMAD7, SMARCB1, SNAI1, SNAI2, SNAI3, SNAPC2, SOHLH2, SOX12, SOX15, SOX3, SOX4, SOX9, SP1, SP140, SP2, SP3, SPEN, SPOP, SPOPL, SREBF1, SREBF2, SRI, STAT5A, STAT5B, STK4, STRN3, SUB1, SUPT3H, SUPT6H, TAB2, TACC1, TADA2B, TAF1C, TAF4, TAF6L, TAF9, TAX1BP1, TBK1, TBL1X, TBPL1, TBPL2, TBX19, TBX2, TBX20, TBX3, TBX4, TCEAL1, TCF20, TCF25, TCF3, TCF4, TCF7L2, TCFL5, TEAD1, TEAD3, TEF, TFAM, TFAP2B, TFAP4, TFB1M, TFCP2L1, TFE3, TFEB, TGFBR3, TGIF1, TGIF2, THBS1, THRB, TICAM1, TLE1, TLE4, TLR4, TNFAIP3, TNFRSF11A, TNFSF18, TNFSF4, TP63, TRAF1, TRAF2, TRAF3, TRAF6, TRERF1, TRIB1, TRIB2, TRIM25, TRIM27, TRIM31, TRIM32, TRIM34, TRIM38, TRIM62, TRIM8, TRPS1, TSC22D2, TSC22D3, TSHZ2, TTC8, TULP4, TUT4, TWIST2, UBC, UBE2I, UBE2V1, VDR, VEGFA, VEZF1, VSX1, WNT2, WNT5A, WWTR1, XPC, YAF2, YAP1, YEATS4, YWHAZ, YY1, ZBTB1, ZBTB20, ZBTB35, ZBTB38, ZC3H12A, ZFAT, ZFHX3, ZFHX4, ZFP36L1, ZFP36L2, ZFP42, ZFPM1, ZHX2, ZHX3, ZKSCAN5, ZMYND8, ZNF217, ZNF219, ZNF24, ZNF263, ZNF267, ZNF274, ZNF280D, ZNF281, ZNF292, ZNF311, ZNF367, ZNF384, ZNF396, ZNF398, ZNF423, ZNF436, ZNF496, ZNF518B, ZNF521, ZNF576, ZNF622, ZNF628, ZNF639, ZNF668, ZNF681, ZNF782, ZNF83, ZNF92, ZSCAN22

Column: 12864_2016_3077_MOESM2_ESM.xlsx-Sheet_S5-Unnamed_106
Genes (709): ABRA, ABT1, ADAM8, ADD1, ADNP, ADNP2, AFF4, AGT, AGTR2, AHRR, AJUBA, AKT1, ALX3, ANKRD30A, ANXA3, ARHGEF2, ARID3A, ARID3B, ARID5A, ARID5B, ARNT, ARNT2, ARRB2, ARX, ASCL1, ASCL2, ASH1L, ASPSCR1, ATF1, ATF3, ATF4, ATF7IP, ATG7, ATOH1, ATOH8, BACH2, BARHL1, BARX1, BARX2, BAZ1B, BAZ2A, BCL10, BCL11B, BCL3, BCL6, BCLAF1, BCOR, BHLHE40, BMP7, BMPR1A, BPTF, BRD3, BRF1, BRF2, BTAF1, BTG2, BUD31, CAMK2A, CAMTA2, CASZ1, CBL, CCDC59, CCND1, CCND2, CCND3, CD19, CD40, CDCA4, CDH1, CDK5, CDK9, CDYL, CEBPA, CEBPB, CEBPD, CERS2, CERS5, CFLAR, CHD4, CITED2, CITED4, CMIP, CNOT7, COMMD1, CREB3, CREB3L1, CREB3L2, CREB3L4, CREB5, CREBBP, CREBRF, CREM, CRTC1, CRTC3, CRY2, CSRNP1, CTBP1, CTCF, CTDP1, CUX1, CYLD, DAB2IP, DACT1, DBP, DBX1, DCSTAMP, DDX3X, DEAF1, DEDD2, DGKQ, DHX9, DLX1, DLX2, DLX4, DMRT2, DMRT3, DMRTA1, DOT1L, DPF1, DPRX, DRAP1, DYNC2I1, DYRK2, E2F1, E2F3, E2F5, E4F1, EBF3, ECSIT, EDEM2, EEF1A1, EGR1, EGR3, EHF, EIF2AK2, ELF2, ELF3, ELF4, ELK3, ELK4, ELOA, ELOB, EMX1, EMX2, EN1, EN2, ENC1, ENO1, ENY2, EOMES, EPAS1, ERG, ESR1, ESR2, ESRRA, ESRRB, ETHE1, ETS1, ETS2, ETV2, ETV3, ETV6, ETV7, EVX2, EYA2, EZH2, FER, FLNA, FOS, FOSB, FOSL2, FOXB2, FOXC1, FOXC2, FOXD3, FOXE1, FOXF1, FOXF2, FOXG1, FOXJ1, FOXJ2, FOXK1, FOXK2, FOXL1, FOXL2, FOXN2, FOXO1, FOXO3, FOXO6, FOXP1, FOXP2, FOXP4, FOXQ1, FZD4, FZD6, GABPB1, GAS6, GAS7, GATA2, GATA3, GATA6, GATAD2A, GBX1, GCFC2, GFI1, GLI2, GLI3, GLI4, GLIS2, GRHL1, GRHL2, GRHL3, GSC, GSK3B, GSX1, GTF2A1, GTF2H1, GTF2H5, GTF2I, GTF2IRD1, GTF3A, GTF3C1, GTF3C2, GTF3C6, HAND1, HBP1, HCFC1, HDAC11, HDAC5, HDAC7, HES1, HES2, HES3, HES4, HES6, HEY1, HEY2, HIC1, HIF1A, HIF3A, HIPK1, HIVEP1, HIVEP2, HIVEP3, HLX, HMG20A, HMGA1, HMGA2, HMGB2, HMX1, HNRNPK, HOMEZ, HOXA7, HOXB1, HOXB7, HOXC13, HOXC4, HOXC9, HOXD1, HOXD4, HOXD8, HRAS, HSF1, HTT, ID1, ID2, ID3, IKBKB, IRAK3, IRF1, IRF7, IRF8, IRX1, IRX2, IRX3, IRX4, IRX5, ISL1, ISL2, IVNS1ABP, IWS1, JAZF1, JDP2, JMY, JUNB, JUND, JUP, KAT2A, KAT2B, KAT5, KAT6A, KAT6B, KAT8, KCTD15, KDM5B, KIF7, KLF10, KLF11, KLF12, KLF13, KLF14, KLF15, KLF16, KLF3, KLF4, KLF6, KLF7, KLF9, LBX2, LCOR, LDB1, LHX2, LHX3, LHX4, LHX6, LHX9, LITAF, LMO4, LMX1B, LZTS1, MAD2L2, MAF, MAFA, MAFB, MAFF, MAFG, MAFK, MAMSTR, MAPK14, MAPK3, MAPK8, MAPK9, MAX, MAZ, MBTPS1, MDM2, MECOM, MED13, MEF2C, MEF2D, MEIS1, MEIS2, METTL21A, MIS18BP1, MLLT10, MLXIPL, MNT, MNX1, MORF4L1, MRPL36, MRTFB, MSX1, MSX2, MTA1, MTA3, MTDH, MTPN, MXI1, MYBL2, MYC, MYNN, MYOD1, MYT1L, MZF1, NAB1, NAB2, NACC2, NCOA1, NCOA6, NEUROD1, NEUROG2, NFAT5, NFATC1, NFATC2, NFATC4, NFE2L1, NFIA, NFIB, NFIC, NFIL3, NFIX, NFKB1, NFKB2, NFKBIA, NFKBID, NFX1, NFYC, NGF, NHLH2, NKX1-1, NKX1-2, NKX2-1, NKX2-2, NKX2-3, NKX2-5, NKX3-2, NKX6-2, NOCT, NPM1, NR1D1, NR1H2, NR2C1, NR2C2, NR2F1, NR2F2, NR2F6, NR3C1, NR4A2, NR4A3, NR5A1, NR5A2, NR6A1, NRF1, NTHL1, ONECUT1, ORAI1, OSR1, OTULIN, OTX1, OTX2, PARD6A, PARP1, PARP10, PATZ1, PAX2, PAX3, PAX8, PAX9, PBX1, PBX3, PBXIP1, PCBD1, PDX1, PEG3, PER2, PFDN4, PGR, PHF1, PHF20, PHF8, PHOX2A, PHOX2B, PHTF1, PHTF2, PIAS4, PIM1, PKHD1, PKNOX1, PMF1, POGZ, POLR1G, POLR2E, POLR2H, POLR2L, POU2F1, POU3F2, POU4F3, POU5F1B, POU6F1, PPARA, PPARGC1B, PPP1R13L, PRCC, PRDM1, PRKAA1, PRKCA, PRKCB, PRKCD, PRKCE, PRKCQ, PRKD2, PRMT2, PRNP, PRRX1, PRRX2, PSIP1, PSMA6, PSMA7, PSMC5, PTCH1, PTF1A, PTTG1IP, PUF60, PURA, PUS1, PYDC1, RAD23B, RARA, RARG, RAX2, RB1, RBFOX2, RBL1, RCOR1, RCOR2, REL, RELB, RELT, RFX1, RFX8, RIPK1, RIPK2, RIPK4, RNF10, RNF19A, RNF4, RORC, RPS3, RPS6KA1, RPS6KA4, RPS6KA5, RREB1, RUNX1T1, RXRA, RXRB, SALL4, SATB2, SCARF1, SCMH1, SCRT1, SF1, SHH, SIK1, SIM2, SIN3A, SIRT1, SIRT2, SIX1, SIX2, SIX3, SIX5, SKOR1, SLC2A4RG, SMAD3, SMAD6, SMAD7, SMAD9, SMARCB1, SNAI3, SNAPC4, SOX11, SOX12, SOX13, SOX17, SOX2, SOX9, SP100, SP2, SP3, SP4, SP8, SPDEF, SPEN, SRCAP, SREBF1, SRF, SRI, STAT3, STK4, SUPT4H1, TAB2, TAF12, TAF1C, TAF4, TAF5L, TAF6, TAF6L, TARDBP, TBK1, TBPL1, TBX1, TBX2, TBX4, TBX5, TBX6, TCEA2, TCEAL1, TCF20, TCF21, TCF25, TCF3, TCF7L1, TCFL5, TEAD1, TEAD2, TEAD3, TEAD4, TEF, TFAP2A, TFAP2B, TFAP2C, TFAP2D, TFAP4, TFCP2L1, TFE3, TFEB, TGIF1, THBS1, TICAM1, TLE1, TLE4, TLR9, TNFAIP3, TONSL, TP63, TRADD, TRAF1, TRAF2, TRAF3, TRERF1, TRIB1, TRIM14, TRIM25, TRIM26, TRIM27, TRIM31, TRIM32, TRIM37, TRIM38, TRIM62, TRIM8, TRPS1, TSC22D2, TSC22D3, TSC22D4, TSHZ3, TXN, UBC, UBE2I, UBE2N, UBE2V1, UBR5, UBTF, UNCX, USF1, USF2, VAX1, VDR, VEGFA, VEZF1, VSX2, WNT10B, WWOX, WWP2, WWTR1, XBP1, XPC, XRCC5, YAF2, YBX1, YEATS4, YWHAZ, YY1, ZBTB1, ZBTB35, ZBTB38, ZC3H12A, ZEB2, ZFHX3, ZFHX4, ZFP36L1, ZFP36L2, ZFP37, ZFPM1, ZFPM2, ZHX1, ZHX2, ZHX3, ZIC2, ZIC5, ZKSCAN5, ZMYND8, ZNF117, ZNF148, ZNF205, ZNF217, ZNF225, ZNF24, ZNF250, ZNF263, ZNF274, ZNF281, ZNF292, ZNF311, ZNF322, ZNF367, ZNF384, ZNF398, ZNF410, ZNF429, ZNF438, ZNF446, ZNF454, ZNF461, ZNF467, ZNF496, ZNF623, ZNF628, ZNF639, ZNF665, ZNF668, ZNF696, ZNF7, ZNF750, ZNF782, ZNF789, ZNF836, ZSCAN22, ZXDC

Column: 12864_2016_3077_MOESM2_ESM.xlsx-Sheet_S5-Unnamed_107
Genes (610): AATF, ABT1, ADAM8, ADD1, ADNP, ADNP2, AHRR, AKNA, AKT1, ALX3, ANKRD42, APEX1, ARHGEF2, ARID3A, ARID4A, ARID5A, ARNT, ARNT2, ARRB1, ARX, ASH1L, ASPSCR1, ATF1, ATF3, ATF4, ATF7IP, ATOH7, BARX1, BATF, BAZ1B, BAZ2A, BCL10, BCL11B, BCL3, BCL6, BCLAF1, BCOR, BHLHE40, BHLHE41, BMP7, BMPR1A, BPTF, BRD3, BRF1, BRF2, BTAF1, BTG2, CAMK1D, CASZ1, CC2D1B, CCND1, CCND3, CD40, CDCA4, CDCA7L, CDH1, CDK5, CDK9, CDYL, CEBPA, CEBPB, CEBPD, CERS2, CERS4, CERS6, CHD4, CMIP, CNOT8, CREB3L1, CREB3L4, CREB5, CREBBP, CREBRF, CREG1, CREM, CRTC1, CRY2, CSF3, CSRNP1, CTBP1, CTDP1, CUX1, CYLD, DAB2IP, DACT1, DAP, DBP, DDX3X, DEDD2, DHX9, DIDO1, DLX1, DLX2, DLX4, DLX5, DMRT3, DMTF1, DOT1L, DPF1, DPRX, DYRK2, E2F1, E2F3, E2F5, E2F6, EBF3, EBF4, EEF1A1, EGLN1, EGR1, EGR3, ELF2, ELF3, ELF4, ELK3, ELK4, ELOA, ELOB, EMX1, EN2, ENO1, EOMES, EPAS1, ERC1, ERG, ESR1, ESR2, ESRRA, ETHE1, ETS2, ETV2, ETV4, ETV6, ETV7, EVX2, EYA2, FLNA, FOS, FOSB, FOSL2, FOXB2, FOXC1, FOXC2, FOXD1, FOXF1, FOXG1, FOXJ2, FOXJ3, FOXK1, FOXK2, FOXL2, FOXO1, FOXO3, FOXO4, FOXO6, FOXP1, FOXP2, FOXP4, FOXQ1, FZD6, GABPB1, GATA2, GATA3, GATA5, GATA6, GATAD2A, GBX2, GFI1B, GLI1, GLI2, GLI3, GLI4, GLIS2, GPBP1, GRHL1, GRHL2, GTF2A1, GTF2H1, GTF2I, GTF2IRD1, GTF3A, HAND1, HAX1, HBP1, HCFC1, HDAC1, HDAC7, HES1, HES3, HES4, HES6, HEY1, HIC1, HIF3A, HIPK1, HIPK2, HIVEP1, HIVEP2, HLF, HLTF, HMGA1, HMGA2, HMGB2, HNRNPD, HNRNPK, HOXA1, HOXA13, HOXA3, HOXA4, HOXB1, HOXB7, HOXC11, HOXC4, HOXC9, HOXD1, HOXD10, HTT, ICAM1, ID1, ID2, ID3, IKBKB, IKZF4, IRAK2, IRAK3, IRF1, IRF7, IRF8, IRX1, IRX2, IRX3, IRX4, IRX5, ISL1, ISL2, IVNS1ABP, IWS1, JMY, JUNB, JUND, JUP, KAT2B, KAT5, KAT6A, KAT6B, KAT8, KCTD1, KCTD15, KDM5B, KIF7, KLF10, KLF11, KLF13, KLF14, KLF15, KLF16, KLF2, KLF3, KLF4, KLF6, KLF9, LBX1, LBX2, LCOR, LDB1, LHX1, LHX2, LHX3, LHX4, LHX9, LITAF, LMO4, LMX1B, LRP8, LZTS1, MACROH2A1, MAD2L2, MAF, MAFA, MAFB, MAFF, MAFG, MAFK, MAP3K10, MAPK11, MAPK3, MAPK9, MAPKAPK3, MAX, MAZ, MECOM, MECP2, MED13, MEF2A, MEF2C, MEF2D, MEIS1, MEIS2, METTL21A, MGA, MLLT10, MLX, MNT, MNX1, MRPL36, MRTFB, MSX2, MTA1, MTDH, MXI1, MYB, MYC, MYCN, MYNN, MYT1, MZF1, NAB1, NAB2, NACC2, NCOA1, NCOA6, NFATC1, NFATC2, NFATC3, NFATC4, NFE2L3, NFIA, NFIB, NFIC, NFIL3, NFIX, NFKB2, NFKBIA, NFKBID, NFKBIE, NFX1, NKX1-1, NKX2-2, NKX2-3, NKX2-5, NKX2-8, NLK, NOCT, NOTCH1, NPAS1, NPAS2, NPAS4, NR1H2, NR2C1, NR2C2, NR2E1, NR2F1, NR2F6, NR3C1, NR3C2, NR4A2, NR4A3, NR5A1, NR5A2, NR6A1, NRF1, OLIG1, ONECUT1, ONECUT3, ORAI1, OSR1, OVOL1, OVOL2, PAX2, PAX3, PAX5, PAX7, PAX8, PAX9, PBX3, PFDN4, PHB1, PHF20, PHOX2A, PHTF1, PHTF2, PIAS1, PIM1, PKNOX1, PLPP3, PMF1, POGZ, POLR1G, POU3F2, POU6F1, PPARA, PPARGC1B, PRCC, PRKCB, PRKCD, PRKCE, PRKD2, PRMT2, PRRX1, PRRX2, PSMA6, PSMA7, PTCH1, PTTG1IP, PURA, PUS1, RARA, RARG, RB1CC1, RBCK1, RBFOX2, RBPJ, RCOR1, RCOR2, RELA, RELB, RELT, REST, RFX1, RFX8, RGCC, RIOX2, RIPK1, RIPK2, RIPK4, RNF10, RNF19A, RPS3, RPS6KA1, RPS6KA4, RREB1, RUNX3, RXRA, SALL4, SATB2, SCAND3, SCGB3A1, SCRT1, SETD6, SF1, SHH, SIAH1, SIK1, SIM2, SIN3A, SIX1, SIX2, SIX3, SIX4, SIX5, SKI, SKOR1, SLC2A4RG, SMAD3, SMAD6, SMAD7, SMARCB1, SNAI1, SNAI2, SNAI3, SNAPC2, SORT1, SOST, SOX1, SOX11, SOX13, SOX14, SOX17, SOX30, SOX4, SOX9, SP1, SP100, SP2, SP3, SP5, SP6, SP8, SPDEF, SPHK1, SRCAP, SREBF1, SREBF2, SRF, STAT5A, SUB1, SUMO1, SUPT3H, SUPT6H, TAB2, TACC1, TADA3, TAF1B, TAF1C, TAF3, TAF4, TAF6, TAF6L, TARDBP, TBK1, TBL1X, TBX1, TBX2, TBX20, TBX3, TBX4, TBX6, TCF20, TCF25, TCF3, TCF7L2, TCFL5, TEAD1, TEAD3, TEAD4, TEF, TERF2IP, TFAP2A, TFAP2C, TFAP4, TFCP2L1, TFEB, THRB, TLE1, TLE4, TLR9, TLX3, TNFRSF4, TONSL, TP73, TRADD, TRAF2, TRAF3, TRERF1, TRIB1, TRIM14, TRIM25, TRIM28, TRIM31, TRIM37, TRIM62, TRIM8, TRPS1, TSC22D2, TSC22D3, TSC22D4, TSHZ1, TSHZ3, TWIST1, TXN, UBC, UBE2I, UBE2V1, UBP1, UBR5, UBTF, USF2, USP7, VDR, VEGFA, VEZF1, WFS1, WNT1, WNT3A, WWOX, WWTR1, XBP1, XPO1, YBX1, YEATS4, YWHAZ, YY1, ZBTB1, ZBTB20, ZBTB35, ZC3H12A, ZFAT, ZFHX3, ZFP36L1, ZFP36L2, ZFP90, ZFPM1, ZHX2, ZHX3, ZIC1, ZIC2, ZIC5, ZKSCAN5, ZMYM2, ZMYND8, ZNF133, ZNF213, ZNF217, ZNF235, ZNF263, ZNF274, ZNF33A, ZNF354A, ZNF367, ZNF398, ZNF444, ZNF467, ZNF629, ZNF639, ZNF665, ZNF668, ZNF782, ZNF835, ZSCAN22, ZXDC

Column: 12864_2016_3077_MOESM2_ESM.xlsx-Sheet_S5-Unnamed_108
Genes (724): AATF, ABT1, ADD1, ADNP, ADNP2, AEBP1, AHRR, AKNA, AKT1, ALX4, AMH, ANHX, APBB2, APEX1, ARHGEF2, ARID3A, ARID4A, ARID5A, ARNT2, ARRB1, ARRB2, ASH1L, ASPSCR1, ATF1, ATF3, ATF4, ATF6, ATG7, ATOH8, BACH1, BARHL1, BARHL2, BARX1, BARX2, BATF3, BAZ1B, BAZ2A, BCL11B, BCL2L1, BCL3, BCLAF1, BCOR, BEX1, BHLHE22, BHLHE40, BMP7, BPTF, BRD3, BRF1, BRF2, BSX, BTRC, C1QBP, CACTIN, CAMK1D, CASZ1, CBL, CBX5, CC2D1B, CCND1, CCND2, CCND3, CD19, CDCA4, CDK5, CDK9, CDX2, CDYL, CEBPA, CEBPB, CEBPG, CERS2, CERS4, CHD4, CMIP, CMKLR1, CNOT7, CNOT8, COMMD1, COMMD7, CREB3L1, CREB3L4, CREBBP, CREBRF, CRTC1, CRTC3, CRX, CRY1, CSNK2A1, CSRNP1, CTBP1, CTCF, CTDP1, CUX1, CUX2, CYTL1, DAB2IP, DBP, DBX1, DCSTAMP, DDX3X, DEAF1, DEDD2, DHX9, DLX2, DLX4, DLX6, DMAP1, DMBX1, DMRT1, DMRT2, DMRT3, DMRTA2, DMRTB1, DUSP26, DYNC2I1, DYRK2, E2F1, E2F3, E2F6, E2F8, EBF2, EBF3, EDEM2, EEF1A1, EGR1, EGR3, EGR4, ELF3, ELF5, ELK3, ELK4, ELOB, EMX1, EN1, EN2, ENC1, ENO1, EOMES, EPAS1, ERCC1, ERCC4, ESRRB, ETHE1, ETS2, ETV2, ETV3, ETV3L, ETV4, ETV5, ETV6, EVX1, EVX2, EYA2, EZH2, FHL2, FIGLA, FLNA, FOS, FOSB, FOSL2, FOXA3, FOXC1, FOXD2, FOXD3, FOXE1, FOXF2, FOXG1, FOXJ1, FOXJ2, FOXK1, FOXK2, FOXL2, FOXM1, FOXN1, FOXN4, FOXO1, FOXO3, FOXO6, FOXP2, FOXP4, FOXQ1, FZD4, GABPB1, GABPB2, GAS6, GAS7, GATA2, GATA3, GATA4, GATA5, GATA6, GBX1, GFI1, GFI1B, GLI1, GLI2, GLI4, GLIS2, GLMP, GPBP1, GPBP1L1, GPX3, GREM1, GRHL1, GRHL2, GRHL3, GSC, GSX2, GTF2A1, GTF2H1, GTF2H3, GTF2H5, GTF2I, GTF3C5, HAND1, HAND2, HCFC1, HDAC5, HDAC7, HELT, HES1, HES2, HES3, HES4, HES5, HES6, HES7, HEYL, HIC1, HIF3A, HIVEP1, HIVEP3, HLF, HLX, HMBOX1, HMG20A, HMGA1, HMGA2, HMGB2, HMOX1, HNF4A, HNRNPD, HOPX, HOXA1, HOXA11, HOXA2, HOXA6, HOXB9, HOXC12, HOXC4, HOXC5, HOXD1, HOXD4, HR, HSF1, ID1, ID2, IKZF4, IL4, INSM1, IRAK1, IRF1, IRF2, IRF4, IRF5, IRF7, IRX1, IRX4, IRX6, ISL2, IVNS1ABP, IWS1, JAZF1, JDP2, JMY, JUN, JUNB, JUND, JUP, KAT2A, KAT5, KAT6A, KAT6B, KAT8, KCTD1, KCTD15, KDM5A, KDM5B, KIRREL1, KLF1, KLF10, KLF11, KLF13, KLF14, KLF15, KLF16, KLF17, KLF2, KLF3, KLF4, KLF6, KLF9, LBX1, LCOR, LHX1, LHX2, LHX3, LHX4, LHX5, LHX6, LHX9, LMO2, LMO4, LMX1A, LMX1B, LRP6, LRP8, LZTS1, MACROH2A1, MAFA, MAFG, MAFK, MALT1, MAP3K7, MAPK11, MAPK7, MAPK8, MAPK9, MAZ, MDFI, MECOM, MED24, MED27, MEF2A, MEF2C, MEF2D, MEIS1, MEIS2, MEIS3, METTL21A, MGA, MLLT10, MLX, MLXIPL, MNT, MNX1, MORF4L1, MRPL36, MSRB2, MSX1, MSX2, MTA1, MTA2, MTA3, MTDH, MXI1, MYB, MYBBP1A, MYBL2, MYC, MYCN, MYNN, MYOD1, MYOG, MYPOP, MYT1, MYT1L, NAB2, NACC2, NCOA1, NCOA6, NEUROD1, NEUROD2, NEUROG1, NEUROG2, NF1, NFATC1, NFATC4, NFE2, NFE2L1, NFE2L3, NFIA, NFIC, NFIX, NFKB2, NFKBIA, NFKBID, NFX1, NKX1-1, NKX2-1, NKX2-3, NKX2-5, NKX3-2, NKX6-2, NKX6-3, NOCT, NOTCH1, NPAS1, NPAS4, NR1H2, NR2E1, NR2F1, NR2F6, NR4A1, NR4A2, NR4A3, NR5A1, NR5A2, NR6A1, NRF1, NTHL1, NTRK1, OCA2, OLIG1, OLIG2, OLIG3, ONECUT1, ONECUT2, ONECUT3, OPTN, ORAI1, OSR1, OTP, OTULIN, OTX1, OTX2, OVOL1, OVOL2, OVOL3, PATZ1, PAX2, PAX3, PAX5, PAX7, PAX8, PBX1, PBX3, PBXIP1, PCBD1, PDLIM1, PDX1, PEG3, PER2, PHB1, PHF1, PHF20, PHOX2A, PHOX2B, PHTF1, PIAS1, PIAS4, PITX1, PITX2, PKNOX1, PKNOX2, PLAGL2, PLK3, POGZ, POLR1G, POU2F2, POU2F3, POU3F1, POU3F2, POU3F3, POU4F1, POU4F3, POU6F1, PPARD, PPARGC1B, PRCC, PRDM1, PRDM14, PRKCA, PRKCD, PRKCE, PRKCZ, PRKD2, PRMT2, PROP1, PROX1, PRRX1, PRRX2, PTCH1, PTGIS, PTHLH, PUF60, PURA, PUS1, PYDC1, RAD23B, RARG, RAX, RAX2, RCOR1, RCOR2, RELB, RELT, REST, REXO4, RFX1, RFX4, RIPK1, RIPK4, RORC, RPS6KA1, RPS6KA4, RPS6KA5, RPTOR, RREB1, RXRA, SALL3, SATB2, SCAND1, SCP2, SCRT1, SEBOX, SHH, SHOX2, SIK1, SIM2, SIN3A, SIRT2, SIX1, SIX2, SIX3, SIX4, SIX5, SKI, SKOR1, SLC2A4RG, SMAD2, SMAD3, SMAD6, SMAD7, SMARCA4, SMARCB1, SMARCD3, SMO, SNAI1, SNAPC1, SND1, SOX10, SOX11, SOX12, SOX14, SOX17, SOX21, SOX4, SOX6, SOX8, SOX9, SP3, SP5, SP8, SP9, SPDEF, SPEN, SPIB, SRCAP, SREBF1, SRF, STAT5A, STON1, SUMO1, TACC1, TACC3, TAF11, TAF12, TAF1B, TAF1C, TAF2, TAF4, TAF4B, TAF5, TAF5L, TAF6L, TAF9, TAL1, TARDBP, TBR1, TBX1, TBX18, TBX2, TBX20, TBX3, TBX4, TBX5, TBX6, TCF20, TCF21, TCF24, TCF25, TCF3, TCF4, TCF7, TCF7L1, TCFL5, TEAD1, TEAD2, TEAD3, TEAD4, TEF, TFAP2A, TFAP2B, TFAP2C, TFAP4, TFCP2, TFCP2L1, TFEB, TGFB1, TGIF1, TGIF2, THBS4, TLE1, TLR3, TLX2, TLX3, TNFRSF11A, TNIP2, TONSL, TPRX1, TRADD, TRAF2, TRAF3, TRAF5, TRERF1, TRIB1, TRIB2, TRIM14, TRIM25, TRIM27, TRIM32, TRIM62, TRIM8, TRRAP, TSC22D1, TSC22D4, TSHZ1, TSHZ3, TTC8, TULP4, TWIST2, UBB, UBC, UBE2I, UBTF, UNCX, URI1, USF1, USF2, USP7, VEGFA, VEZF1, VSX2, WFS1, WNT1, WNT3A, WNT5A, XBP1, YWHAZ, YY1, ZBTB16, ZBTB17, ZBTB25, ZBTB35, ZBTB38, ZC3H12A, ZEB2, ZFAT, ZFHX3, ZFP28, ZFP36L1, ZFP36L2, ZFPM1, ZFPM2, ZGPAT, ZHX1, ZHX2, ZIC2, ZIC5, ZKSCAN5, ZMYM2, ZNF117, ZNF135, ZNF14, ZNF154, ZNF205, ZNF217, ZNF23, ZNF232, ZNF24, ZNF250, ZNF251, ZNF263, ZNF280B, ZNF317, ZNF354A, ZNF367, ZNF396, ZNF397, ZNF398, ZNF423, ZNF429, ZNF438, ZNF446, ZNF467, ZNF496, ZNF514, ZNF605, ZNF622, ZNF623, ZNF628, ZNF629, ZNF630, ZNF665, ZNF668, ZNF7, ZNF750, ZNF770, ZNF816, ZNF83, ZSCAN30, ZSCAN4

Column: 12864_2016_3077_MOESM2_ESM.xlsx-Sheet_S5-Unnamed_109
Genes (819): AATF, ABRA, ABT1, ADAM8, ADD1, ADNP2, AEBP1, AFF4, AHR, AHRR, AKNA, AKT1, ALK, ALX3, ALX4, AMH, ANXA3, APBB1, APEX1, ARHGEF2, ARID3A, ARID4A, ARID5A, ARID5B, ARNT2, ARRB1, ASH1L, ASPSCR1, ATF1, ATF4, ATF6, ATMIN, ATOH8, BACH1, BACH2, BARHL1, BARHL2, BARX1, BARX2, BAZ1B, BAZ2A, BCL11B, BCL3, BCL6, BCLAF1, BCOR, BHLHE41, BMAL1, BMP7, BMPR1A, BNC2, BPTF, BRD3, BRF2, BTAF1, CACTIN, CAMK1, CAMK1D, CAMK1G, CAMK2A, CAMTA2, CARD11, CASZ1, CAVIN1, CBX5, CC2D1B, CCND1, CCND2, CCND3, CD19, CD40, CDCA4, CDCA7L, CDH1, CDK3, CDK5, CDK7, CDK9, CDYL, CEBPB, CEBPD, CEBPG, CERS2, CERS3, CERS4, CERS6, CFAP20, CFLAR, CHD4, CIRSR, CITED2, CLOCK, CMIP, CMKLR1, CNOT8, CREB3, CREB3L1, CREB3L2, CREB3L4, CREB5, CREBBP, CREBRF, CREM, CRTC3, CRY1, CSRNP1, CTBP1, CTCF, CTDP1, CTNNB1, CUX1, CYLD, DAB2IP, DAP, DBP, DBX1, DCSTAMP, DDX3X, DEAF1, DEDD2, DGKQ, DHX9, DLX2, DLX4, DMAP1, DMBX1, DMRTA2, DMRTB1, DMTF1, DOT1L, DPF1, DYNC2I1, DYRK2, E2F3, E2F5, EBF2, EBF3, EBF4, EEF1A1, EGR1, EGR2, EGR3, EGR4, ELF2, ELF4, ELK3, ELK4, ELOA, EMX1, EMX2, EN1, EN2, ENC1, ENO1, EP300, ESR1, ESR2, ESRRA, ESRRB, ETHE1, ETS1, ETS2, ETV2, ETV3, ETV4, ETV6, EVX1, EVX2, FER, FEV, FLNA, FOS, FOSB, FOSL2, FOXA1, FOXA3, FOXB1, FOXB2, FOXC1, FOXD1, FOXD2, FOXD3, FOXE1, FOXF1, FOXF2, FOXG1, FOXJ1, FOXJ2, FOXK1, FOXK2, FOXL1, FOXN2, FOXN3, FOXO1, FOXO3, FOXO4, FOXO6, FOXP1, FOXP2, FOXP4, FOXQ1, FOXS1, FZD2, GAS6, GAS7, GATA2, GATA3, GATA4, GATA6, GATAD2A, GBX1, GBX2, GCFC2, GFI1, GLI1, GLI2, GLI3, GLI4, GLIS2, GLIS3, GPBP1, GPX3, GREM1, GRHL2, GRHL3, GSX2, GTF2A1, GTF2H1, GTF2H5, GTF2I, GTF2IRD1, GTF3C1, HAND2, HCFC1, HDAC5, HDAC7, HES1, HES2, HES3, HES4, HES6, HES7, HEY1, HEY2, HIC1, HIF3A, HINFP, HIVEP1, HIVEP2, HIVEP3, HMGA1, HMGA2, HMGB1, HMOX1, HMX1, HMX2, HNF1A, HNF1B, HNF4A, HNRNPD, HNRNPK, HOPX, HOXA1, HOXA11, HOXA2, HOXA6, HOXB2, HOXB4, HOXB7, HOXB9, HOXC11, HOXC12, HOXC4, HOXC9, HOXD1, HOXD11, HOXD3, HOXD4, HRAS, HSF1, HSF4, HTT, ID1, ID2, ID3, IKBKB, IKZF4, IL16, IL6, INSM1, IRAK2, IRAK3, IRF1, IRF4, IRF7, IRF8, IRF9, IRX1, IRX2, IRX3, IRX4, IRX5, IRX6, ISL2, IVNS1ABP, IWS1, JAZF1, JDP2, JUN, JUNB, JUND, KAT2B, KAT5, KAT6A, KAT6B, KCTD1, KCTD15, KDM3A, KDM4A, KDM5B, KIF7, KIRREL1, KIT, KLF10, KLF11, KLF13, KLF15, KLF16, KLF2, KLF4, KLF5, KLF6, KLF9, KRAS, L3MBTL1, L3MBTL4, LBX1, LBX2, LCOR, LDB1, LEF1, LHX1, LHX2, LHX3, LHX4, LHX5, LHX6, LITAF, LMO2, LMO4, LMX1A, LMX1B, LRP8, LZTFL1, LZTS1, MACROH2A1, MAF, MAFA, MAFB, MAFF, MAFG, MAFK, MAMSTR, MAP3K10, MAPK11, MAPK8, MAVS, MAX, MAZ, MDFI, MECOM, MED13, MED24, MEF2C, MEF2D, MEIS1, MEIS2, MET, MGA, MIXL1, MKX, MLLT10, MLX, MLXIPL, MMP14, MNAT1, MNT, MNX1, MORF4L2, MRPL36, MRTFA, MSC, MSRB2, MSX1, MSX2, MTA1, MTA3, MTDH, MXI1, MYB, MYBBP1A, MYC, MYCN, MYNN, MYT1, MZF1, NAA15, NAAA, NAB1, NAB2, NACC2, NCOA1, NCOA6, NEUROG2, NF1, NFAT5, NFATC1, NFATC2, NFATC4, NFE2L3, NFIA, NFIB, NFIC, NFIL3, NFIX, NFKB1, NFKB2, NFKBIA, NFKBID, NFYA, NFYB, NHLH2, NKX2-2, NKX2-3, NKX2-4, NKX3-1, NKX3-2, NKX6-2, NKX6-3, NOCT, NOD2, NOTCH1, NPAS2, NR1D1, NR1H2, NR1H4, NR2C1, NR2C2, NR2E1, NR2F1, NR2F2, NR2F6, NR3C1, NR4A1, NR4A2, NR4A3, NR5A1, NR6A1, NRF1, NTHL1, NTRK1, OCA2, OLIG1, OLIG2, ONECUT1, ONECUT2, ONECUT3, OPTN, ORAI1, OSR1, OTP, OTULIN, OTX1, OTX2, PARP1, PAX2, PAX3, PAX5, PAX6, PAX7, PAX9, PBX3, PBX4, PCBD1, PDGFC, PDLIM1, PELP1, PER1, PGR, PHB1, PHC2, PHF1, PHF20, PHOX2A, PHTF2, PIAS1, PIAS4, PIM1, PITX1, PITX2, PKNOX1, PKNOX2, PMF1, PML, POGZ, POLR1G, POLR2H, POLR2I, POU2F1, POU3F1, POU3F2, POU3F3, POU4F1, POU4F2, POU6F1, PPARA, PPARGC1A, PPARGC1B, PPP1R13L, PRCC, PRDM1, PRDM2, PRDM4, PRKCA, PRKCD, PRKCE, PRKD1, PRKD2, PRMT2, PRNP, PROX1, PRRX1, PRRX2, PSMA7, PSMD9, PTCH1, PTEN, PTF1A, PTGIS, PTTG1, PTTG1IP, PUF60, PURA, PUS1, PYDC1, RAB23, RAD23B, RARA, RARG, RASSF1, RAX, RB1, RB1CC1, RBFOX2, RBPJ, RCAN1, RCOR1, RCOR2, RELA, RELB, RELT, RERE, REST, RFX1, RFX4, RGCC, RIPK1, RIPK4, RNF4, RORB, RPS6KA1, RPS6KA4, RPTOR, RREB1, RUNX3, RXRA, SALL3, SATB2, SCARF1, SCGB3A1, SCRT1, SDCBP, SEBOX, SF1, SFRP5, SGK1, SHH, SIAH1, SIK1, SIM1, SIM2, SIN3A, SIRT1, SIRT6, SIX1, SIX2, SIX3, SIX5, SKI, SKOR1, SLC2A4RG, SMAD2, SMAD3, SMAD6, SMAD7, SMARCA4, SMARCA5, SMARCB1, SNAI1, SNAI3, SOST, SOX1, SOX10, SOX11, SOX12, SOX13, SOX17, SOX2, SOX21, SOX4, SOX8, SOX9, SP100, SP3, SP4, SP8, SPIB, SRA1, SRCAP, SREBF1, SREBF2, SRF, ST18, STAT3, STAT4, STAT5A, STAT5B, STAT6, STON1, SUB1, SUMO1, SUPT4H1, TACC1, TADA2A, TAF12, TAF13, TAF2, TAF4, TAF5L, TAF6L, TAF9, TAL1, TARDBP, TBK1, TBL1X, TBX1, TBX15, TBX18, TBX20, TBX3, TBX4, TBX5, TBX6, TCF19, TCF20, TCF23, TCF25, TCF3, TCF7, TCF7L1, TCF7L2, TCFL5, TEAD1, TEAD2, TEAD3, TEAD4, TEF, TFAP2A, TFAP2B, TFAP2C, TFAP2D, TFAP2E, TFAP4, TFCP2L1, TFE3, TFEB, TGFB1, TGFBR3, TGIF1, TGIF2LX, THAP11, THBS1, THRB, TICAM1, TLE1, TLE4, TLR9, TLX1, TLX3, TNFAIP3, TNFRSF11A, TNFRSF4, TNFSF18, TNIP2, TONSL, TP73, TRAF1, TRAF2, TRAF3, TRERF1, TRIB1, TRIB2, TRIM13, TRIM14, TRIM25, TRIM26, TRIM28, TRIM32, TRIM62, TRIM8, TRRAP, TSC22D1, TSC22D2, TSC22D3, TSC22D4, TSHZ1, TSHZ3, TTC8, TULP4, TUT4, TWIST1, TWIST2, UBC, UBE2I, UBP1, UBTF, UNCX, URI1, USF1, USF2, VAX1, VDR, VEGFA, VEZF1, WDR11, WNT1, WNT3A, WNT5A, WWOX, WWP2, WWTR1, XRCC6, YAF2, YAP1, YBX1, YWHAZ, YY1, ZBTB16, ZBTB17, ZBTB25, ZBTB35, ZBTB38, ZBTB48, ZC3H12A, ZEB2, ZFAT, ZFHX3, ZFP3, ZFP36L1, ZFP36L2, ZFP42, ZFP82, ZFP90, ZFPM1, ZGPAT, ZHX2, ZHX3, ZIC2, ZKSCAN5, ZMYM2, ZMYND8, ZNF135, ZNF2, ZNF205, ZNF217, ZNF225, ZNF23, ZNF24, ZNF263, ZNF274, ZNF280B, ZNF287, ZNF311, ZNF367, ZNF384, ZNF397, ZNF398, ZNF423, ZNF436, ZNF438, ZNF444, ZNF446, ZNF461, ZNF496, ZNF518B, ZNF521, ZNF605, ZNF639, ZNF665, ZNF668, ZNF7, ZNF835, ZNF836, ZNF92, ZSCAN18, ZSCAN22, ZSCAN30, ZSCAN5C, ZXDC

Column: 12864_2016_3077_MOESM2_ESM.xlsx-Sheet_S5-Unnamed_110
Genes (528): ABRA, ABT1, ADAM8, ADNP, ADNP2, AHCTF1, AHR, AHRR, AIM2, AKNA, AKT1, ANKRD42, APBB1, APEX1, ARHGEF2, ARID3A, ARID5A, ARID5B, ARRB1, ARRB2, ASCL2, ASH1L, ASPSCR1, ATF1, ATF3, ATF4, ATF7IP, ATG7, ATOH8, BACH1, BARX1, BATF3, BAZ2A, BCL10, BCL3, BCL6, BCOR, BHLHE22, BHLHE40, BHLHE41, BRD3, BTG2, CAMTA2, CARD8, CASZ1, CBFA2T3, CBL, CCND2, CCND3, CD19, CD40, CDCA4, CDK5, CDK9, CDYL, CEBPB, CEBPD, CERS2, CERS4, CFLAR, CHD4, CIITA, CITED2, CITED4, CMIP, CMKLR1, CNOT7, CREB1, CREB3L1, CREB3L2, CREB3L4, CREB5, CREBBP, CREBRF, CREG1, CREM, CRTC1, CRY1, CRY2, CSRNP1, CTBP1, CTDP1, CTNNB1, CUX1, CUX2, CYLD, DAP, DBP, DCSTAMP, DDX3X, DEAF1, DEDD2, DLX1, DLX2, DLX4, E2F3, EBF1, ECSIT, EEF1A1, EGLN1, EGR1, EGR3, ELF2, ELF4, ELK3, ELOA, ENO1, ERCC1, ERCC4, ERG, ESRRA, ETS1, ETS2, ETV1, ETV2, ETV3, ETV4, ETV6, EYA3, FER, FIZ1, FLNA, FOS, FOSB, FOSL2, FOXA2, FOXC1, FOXD3, FOXD4, FOXJ1, FOXJ2, FOXK2, FOXL2, FOXN2, FOXN3, FOXO1, FOXO3, FOXP1, FOXP4, FZD1, GABPB1, GATA2, GATAD2A, GFI1, GLI4, GLIS2, GLIS3, GPBP1, GPBP1L1, GREM1, GTF2A1, GTF2E2, GTF2H1, GTF2H5, GTF2IRD1, GTF3A, HAND2, HCFC1, HCK, HCLS1, HDAC4, HDAC7, HES1, HES4, HEY1, HEY2, HHEX, HIC1, HIF1A, HIPK1, HIPK2, HIVEP1, HIVEP2, HIVEP3, HLX, HMGA1, HMGB2, HMOX1, HMX1, HNRNPD, HNRNPK, HOXA11, HOXA7, HOXB5, HOXD8, HSF4, HTT, ICAM1, ID2, ID3, IFI16, IKBKB, IKZF1, IL1B, IL6, INSM1, IRAG1, IRAK3, IRF1, IRF2, IRF4, IRF5, IRF7, IRF8, IRF9, ISL2, IVNS1ABP, JAZF1, JMY, JUN, JUNB, JUND, JUP, KAT2B, KAT5, KAT6A, KAT6B, KAT8, KDM5B, KLF10, KLF11, KLF13, KLF15, KLF16, KLF2, KLF3, KLF4, KLF6, KLF7, KLF9, LCOR, LDB1, LHX4, LIF, LITAF, LMO2, LMO4, LZTR1, MAF, MAFB, MAFF, MAFG, MAFK, MALT1, MAMSTR, MAP3K10, MAPK11, MAPK7, MAPK9, MAPKAPK3, MAZ, MBD1, MECOM, MED13, MED24, MEF2A, MEF2C, MEF2D, MEIS1, MESP2, MET, METTL21A, MITF, MNT, MRPL36, MSL3, MTA1, MTDH, MTF2, MXI1, MYB, MYC, MYD88, MYNN, MZF1, NAA15, NAB2, NACC2, NBN, NCOA6, NEUROD1, NFAM1, NFAT5, NFATC1, NFATC2, NFATC3, NFE2L3, NFIA, NFIC, NFIL3, NFIX, NFKB1, NFKB2, NFKBIA, NFKBIZ, NFX1, NHLH2, NKX2-6, NKX6-3, NLRC5, NLRP12, NLRP3, NOCT, NOD1, NOD2, NOTCH1, NOTCH2, NPAS1, NPAS2, NR1D1, NR1H2, NR2C1, NR3C1, NR4A2, NR4A3, NR6A1, NTRK1, OLIG1, OLIG2, ONECUT1, ORAI1, OSR1, PARD6A, PARP10, PATZ1, PAX3, PAX5, PBX3, PDGFC, PEG3, PELI1, PER1, PER2, PFDN1, PHC2, PHF20, PIM1, PKNOX1, PLAGL1, PLPP3, PMF1, POGZ, POLR2E, POU2F1, POU2F2, POU3F3, PPARD, PPARG, PPARGC1B, PPP1R13L, PRCC, PRDM1, PRDM14, PRKAA1, PRKCB, PRKCD, PRKCE, PRKD2, PRMT2, PRNP, PSMA6, PTTG1, RARA, RARG, RASSF1, RBBP8, RBPJ, RCOR1, REL, RELB, RELT, RFX1, RFX3, RGCC, RIPK1, RIPK2, RNF4, RPS6KA1, RPS6KA4, RPS6KA5, RPTOR, RREB1, RUNX3, RXRA, S100A9, SALL4, SATB2, SCARF1, SCRT2, SGK1, SIAH1, SIGIRR, SIK1, SIN3A, SIRT1, SIX2, SIX5, SKOR1, SLC2A4RG, SMAD2, SMAD3, SMAD4, SMAD7, SMARCD3, SNAI1, SNAI3, SNAPC2, SORT1, SOST, SOX4, SOX6, SP1, SP100, SP140, SP3, SPEN, SPI1, SPOP, SPOPL, SRCAP, SREBF1, STAT3, STAT4, STAT6, STK4, SUB1, SUPT3H, SUPT4H1, TACC1, TADA2B, TAF12, TAF1B, TAF4B, TAF6L, TAF9B, TAL1, TBK1, TBL1X, TCF20, TCF25, TCF7L1, TCF7L2, TEAD3, TEF, TFAP4, TFB1M, TFEB, TFEC, TGIF1, THBS1, TLE4, TLR2, TLR4, TNFAIP3, TNFSF13B, TONSL, TRAF1, TRAF2, TRAF3, TRERF1, TRIB1, TRIM13, TRIM14, TRIM22, TRIM25, TRIM27, TRIM32, TRIM8, TRPS1, TSC22D2, TSHZ1, TSHZ3, TXN, UBB, UBC, UBE2I, UBE2V1, UBTF, USF2, USP7, VAV1, VDR, VEGFA, VENTX, VEZF1, WNT1, WNT2, WNT5A, XBP1, XPO1, YEATS4, YWHAZ, YY1, ZBTB16, ZBTB25, ZBTB48, ZC3H12A, ZEB2, ZFP36L1, ZFP36L2, ZFPM1, ZHX2, ZIC2, ZKSCAN4, ZKSCAN5, ZMYM2, ZMYND8, ZNF133, ZNF217, ZNF219, ZNF250, ZNF263, ZNF267, ZNF274, ZNF281, ZNF302, ZNF367, ZNF398, ZNF438, ZNF467, ZNF496, ZNF518B, ZNF665, ZNF668, ZNF696, ZNF789, ZSCAN22, ZXDC
